Gene lists read by software from the paper's tables and supplementary files (Rummagene). Names were converted to human gene symbols, whatever the organism studied; row order is not kept.

Genes (18): PROX1 FOXC2 TLR2 TLR4 LCP2 RORC VCAM1 HGF SYK LTA4H CYP26B1 TNF CEACAM1 MMP2 ALOX5 NRP2 VEGFA LTB4R2
Column: jpmh-2022-02-e102.pdf-16-Gene

Genes (14): VEGFC EPHB4 CALCRL IL6 CYP2A6 PLA2G4A KDR IL4 SOX17 FLT4 IL1R1 IL10 NFKB2 ANGPT2
Column: jpmh-2022-02-e102.pdf-17-Gene

Genes (25): PPARA ADRB2 AQP1 SOD2 AMPD1 MTHFR ACE BDKRB2 PPARG TFAM PLIN1 AGT PPARD IL6 ACTN3 ADRB3 COL5A1 CKM PPARGC1A UCP3 KCNJ11 HIF1A NOS3 GABPB1 FTO
Column: jpmh-2022-02-e102.pdf-18-Gene

Genes (18): PCSK1 LEPR INSIG2 CETP FABP2 APOA5 LIPC GHRL PPARG MTNR1B NPY TCF7L2 MC4R ADIPOQ APOA1 LEP GIPR IRS1
Column: jpmh-2022-02-e102.pdf-19-Gene

Genes (23): TCN2 MC4R PEMT TTPA SIRT1 FUT2 SLC23A1 VDR CYP2R1 PCSK1 F5 F2 GC SLC5A6 ALPL APOA2 FOXO3 APOA5 SH2B1 SLC30A8 CHDH LPA SLC2A2
Column: jpmh-2022-02-e102.pdf-21-Gene

Paper: PMC9710416
